Gene lists read by software from the paper's tables and supplementary files (Rummagene). Names were converted to human gene symbols, whatever the organism studied; row order is not kept.

Genes (9): C2, C4A, C6, C12orf57, ENPP3, C3, C7, C5, C9
Column: mmc1.pdf-3-B8

Paper: PMC12765180
